Paper: PMC12603399
Gene lists read by software from the paper's tables and supplementary files (Rummagene). Names were converted to human gene symbols, whatever the organism studied; row order is not kept.

Column: jtd-17-10-8700.nxml-Table_2-Mutations
Genes (18): CSF1R SMAD4 KIT CDKN2A KDR TP53 PTEN STK11 FGFR1 CTNNB1 JAK3 MET RB1 FBXW7 FLT3 SMARCB1 NOTCH1 GNAS
